Paper: PMC12127092
Source: Rummagene, which extracts columns of genes from supplementary tables. Genes are given as human symbols even where the study used another organism, and not in the table's order.

Column: CAS-116-1758-s009.xlsx-Sheet1-Unnamed_1
Genes (44): ALAS2, AQP9, C2CD4B, CD177, CD93, CDC42SE1, DEFA3, FAM43A, FCGR3B, FCN1, FFAR2, FGD5, FPR2, HBA1, HBA2, HBB, ICAM2, IL24, KCNE3, MMP25, MMRN1, MXD1, OPN3, ORM1, P4HA1, PAPSS2, PCDH12, PECAM1, PF4, PI3, PLEKHB2, PLIN2, PPBP, PTGIR, PTGS2, S100A12, S100A8, S100A9, S100P, ST14, TMED5, TNFRSF10C, TREM1, VTI1B

Column: CAS-116-1758-s002.xlsx-Sheet1-Table_S3_List_of_six_neutrophil-related_prognostic_genes_identified_through_Lasso-Cox_regression_analysis
Genes (6): IL24, OPN3, PF4, PTGIR, TNFRSF10C, TREM1

Column: CAS-116-1758-s001.xlsx-Sheet1-Table_S5_383_differentially_expressed_genes_identified_by_the_R_package_limma_between_the_high-_and_low-risk_NRGPI_subgroups
Genes (329): ABCC3, ACP3, ACTG2, ADAM12, ADAM8, ADAMTS1, ADAMTS12, ADAMTS14, ADAMTS2, ADGRE1, ADGRG3, ADM, ALPK2, ANGPTL4, ANKRD1, ANO1, ANPEP, APCDD1L, AQP9, AREG, ARSI, ARSJ, ASGR2, ASPN, B4GALT1, BATF, BCL2A1, BCL3, BDKRB2, BGN, BIRC3, C1QTNF3, C1R, C1S, C5AR1, C5orf46, C7, CAMP, CAVIN3, CCK, CCL13, CCL18, CCL2, CCL20, CCL26, CCL7, CCL8, CCN1, CCR2, CD14, CD163, CD248, CD300E, CD70, CD93, CDC42EP5, CDCP1, CEACAM4, CH25H, CHI3L1, CHI3L2, CHRDL2, CILP2, CLCF1, CLEC10A, CNN1, COL12A1, COL13A1, COL15A1, COL18A1, COL1A1, COL1A2, COL3A1, COL5A1, COL5A2, COL6A1, COL6A2, COL6A3, COXFA4L3, CP, CR1, CSDC2, CSF3, CTHRC1, CXCL1, CXCL2, CXCL3, CXCL5, CXCL6, CXCL8, CXCR1, CXCR2, CYGB, CYP1B1, DAPL1, DCN, DEFA3, DKK2, DLL1, DOK2, DPP10, DPT, EBF2, EMILIN1, EPHB1, EREG, ESM1, ETNPPL, EVA1A, F13A1, FAM20A, FAM20C, FAM240C, FAP, FBLIM1, FCAR, FCGBP, FCGR2A, FCGR2B, FCGR3B, FEZF2, FGF17, FHL2, FN1, FOSL1, FPR1, FPR2, G0S2, GAL, GALNT5, GJB2, GNA15, GPAT3, GPR84, GZMB, HAMP, HAS1, HBA1, HCAR2, HCRT, HHATL, HIC1, HK3, HLF, HMCN1, HP, HPSE2, HSD11B1, HSPA6, HSPG2, IBSP, ICAM1, IER3, IGFBP3, IGFBP6, IGFN1, IL10, IL11, IL1B, IL1R1, IL1R2, IL1RN, IL21R, IL2RA, IL6, IL7R, INHBA, INSRR, ISLR, ITGA3, ITGA5, ITGA8, ITGB3, JAK3, KCNIP2, KCNJ3, KCTD4, KDELR3, KRT18, KRT8, LAMB1, LBP, LIF, LILRA5, LILRB2, LILRB3, LILRB5, LOX, LOXL1, LOXL2, LOXL4, LRG1, LRRC15, LRTM2, LTBP2, LTF, LUM, LYVE1, MAP3K8, MARCO, MCEMP1, MEDAG, MFAP2, MLPH, MME, MMP1, MMP11, MMP13, MMP19, MMP3, MMP7, MOCOS, MRC1, MS4A4A, MSC, MSTN, MXRA5, MYL9, MYO1G, NAMPT, NFKBIZ, NID2, NNMT, NPM2, NTSR2, NXPH2, OLFML2B, OPALIN, OR2I1, OR51E1, ORM1, OSM, P4HA3, PAEP, PCOLCE, PCSK1, PDZK1IP1, PF4, PHLDA2, PI15, PI16, PI3, PLA2G2A, PLA2R1, PLAU, PLAUR, PLIN2, PNMT, PODNL1, PPBP, PPP1R1A, PRF1, PRG4, PROK2, PRR16, PRRX2, PTGES, PTGIR, PTGS2, PTX3, RDH10, RETN, RGS2, RNASE1, RNASE2, RUNX2, RXRG, S100A12, S100A8, S100A9, S100P, SAA1, SAA2, SDC1, SERPINA1, SERPINE1, SH2D2A, SLAMF8, SLAMF9, SLC11A1, SLC14A1, SLC16A10, SLC16A3, SLC17A8, SLC29A1, SLC2A3, SLCO1A2, SLPI, SMOC2, SNAI2, SNED1, SOCS3, SOD2, SP6, SPINK1, SPOCD1, SPON2, SPX, SRPX2, SSTR1, SSTR2, STAB1, STC1, STRA6, TACSTD2, TAGLN, TDO2, TFAP2C, TFPI2, TGFBI, THBD, THBS1, TIMD4, TIMP1, TMEM26, TNFAIP2, TNFAIP3, TNFRSF10C, TNFRSF10D, TNFRSF8, TNFSF14, TREM1, TSHR, TWIST2, UBE2QL1, USH1C, VDR, VSIG4, ZC3H12A

Column: CAS-116-1758-s006.xlsx-KnockTF-Unnamed_1
Genes (13): AGO2, ARNT, ETS1, FHL2, HIF1A, MITF, POLR3A, POSTN, PTEN, SAFB, SNAI2, SYNCRIP, TWIST1

Column: CAS-116-1758-s006.xlsx-JASPAR-Unnamed_1
Genes (176): ASCL1, ATF2, ATF3, ATF4, ATF7, BCL6, CEBPG, CREB1, CREB3, CREB3L4, CREM, CTCFL, E2F6, EGR1, EGR2, EGR3, EGR4, ELK3, ESR2, ESX1, ETV3, ETV4, ETV5, ETV6, ETV7, FOS, FOXF2, GFI1, GSX2, HES1, HOXA3, HOXA5, HOXB1, HOXB13, HOXB6, HOXB7, HOXB8, HOXC13, HOXD3, INSM1, IRF3, IRF5, IRF7, JDP2, JUN, JUNB, JUND, KLF1, KLF10, KLF11, KLF12, KLF14, KLF15, KLF16, KLF17, KLF2, KLF3, KLF4, KLF6, KLF7, KLF9, LBX1, LHX5, LHX6, MAZ, MEF2A, MEOX1, MEOX2, MSC, MYF5, MYOD1, MYOG, MZF1, NEUROD1, NFYA, NFYB, NHLH1, NKX6-3, NOTO, NR1I3, NR2C2, NR3C1, NR3C2, NRL, ONECUT1, PATZ1, PLAG1, POU3F1, POU3F2, POU3F3, POU3F4, POU6F1, POU6F2, PPARD, PRDM1, PRDM9, PRRX2, REL, RELA, RELB, RFX7, RREB1, RUNX2, RXRG, SATB1, SCRT1, SCRT2, SOX12, SOX4, SOX9, SP1, SP2, SP3, SP4, SP8, SP9, SPDEF, SPIB, SPIC, SREBF2, STAT1, STAT3, TBX19, TBXT, TCFL5, TEAD4, TFAP2A, TFAP2B, TFAP2C, TFAP2E, TFAP4, TFCP2, TFDP1, THAP1, THRB, TWIST1, VAX1, VSX1, VSX2, ZBED4, ZBTB18, ZBTB26, ZBTB6, ZBTB7C, ZFP14, ZIC4, ZIM3, ZKSCAN5, ZNF148, ZNF184, ZNF189, ZNF213, ZNF24, ZNF257, ZNF263, ZNF281, ZNF320, ZNF324, ZNF354A, ZNF454, ZNF530, ZNF574, ZNF610, ZNF667, ZNF684, ZNF701, ZNF707, ZNF708, ZNF740, ZNF75A, ZNF75D, ZNF76, ZNF766, ZNF768, ZNF816, ZNF93

Column: CAS-116-1758-s006.xlsx-TRRUST-Unnamed_1
Genes (9): AR, ATF2, CEBPA, EGR1, KLF8, NFKB1, SOX17, TWIST1, TWIST2

Column: CAS-116-1758-s006.xlsx-GTRD-Unnamed_1
Genes (431): AFF1, AFF4, AGO1, AGO2, AHR, AR, ARID1A, ARID2, ARID3A, ARID4B, ARNT, ASCL1, ASF1A, ASH2L, ATF1, ATF2, ATF3, ATF4, ATF7, BATF, BATF3, BCL11A, BCL3, BCL6, BHLHE40, BMAL1, BMI1, BRD1, BRD2, BRD3, BRD4, BRD7, BRD9, CASZ1, CAT, CBFA2T2, CBFA2T3, CBX1, CBX2, CBX8, CCAR2, CDK2, CDK8, CDK9, CDKN1B, CDX2, CEBPA, CEBPB, CEBPD, CEBPG, CENPA, CHD1, CHD4, CHD7, CHD8, CLOCK, CNOT3, CREB1, CREB3L1, CREBBP, CREM, CRTC2, CTCF, DACH1, DCP1A, DDIT3, DMAP1, DMC1, DNMT3A, DNMT3B, DPF2, DRAP1, DTL, E2F1, E2F4, E2F6, E2F7, E2F8, EED, EGR1, EGR2, EGR3, EHF, ELF1, ELF3, EMSY, EP300, EP400, EPAS1, ERCC3, ERCC6, ERG, ESR1, ESR2, ETS1, ETV1, ETV2, EWSR1, EZH2, FANCD2, FGFR1, FIP1L1, FLI1, FOS, FOSB, FOSL1, FOSL2, FOXA1, FOXA2, FOXK2, FOXM1, FOXO1, FOXO3, FOXP1, FUS, GABPA, GABPB1, GATA1, GATA2, GATA3, GATA4, GATA6, GATAD1, GATAD2A, GATAD2B, GMEB2, GRHL3, GTF2F1, GTF3C2, H2AZ1, HAND2, HBP1, HBZ, HDAC1, HDAC2, HDAC3, HDGFL3, HEXIM1, HEY1, HIF1A, HIF3A, HIRA, HLF, HMBOX1, HMG20A, HMGB2, HMGXB4, HNF1B, HNF4A, HNRNPH1, HNRNPK, HNRNPUL1, HOXB13, IKZF1, IKZF2, IKZF5, INO80, INSR, INTS11, IRF1, IRF2, IRF4, IRF9, JMJD6, JUN, JUNB, JUND, KAT8, KDM1A, KDM1B, KDM2B, KDM3B, KDM4A, KDM5B, KDM6A, KLF10, KLF11, KLF15, KLF16, KLF4, KLF5, KLF6, KLF9, KMT2A, KMT2B, L3MBTL2, L3MBTL4, LCORL, LEO1, LMNA, LMNB1, MAF, MAFG, MAFK, MAX, MAZ, MBD4, MBTPS2, MCM7, ME3, MECP2, MED12, MEIS2, MGA, MIER2, MIER3, MITF, MIXL1, MLLT1, MLX, MLXIP, MNT, MSC, MTA2, MXD3, MYB, MYBL2, MYC, MYCN, MYF5, MYNN, MYOD1, MYOG, NANOG, NCAPH2, NCOA1, NCOR1, NCOR2, NELFE, NEUROD1, NEUROG2, NFATC1, NFATC3, NFE2, NFIC, NFKB2, NFYC, NIPBL, NKX2-1, NONO, NR2F2, NR2F6, NR3C1, NR5A2, NRF1, NSD2, NUP98, OLIG2, ONECUT2, ORC2, OTX2, PALB2, PARP1, PATZ1, PAX3, PAX5, PBX3, PBX4, PCBP1, PCBP2, PDX1, PGR, PHF5A, PHF8, PHOX2B, PKNOX1, PLAG1, PML, POU5F1, PPARD, PPARG, PRDM1, PRDM10, PRDM14, PRDM9, PRMT1, PROX1, PRPF4, PTBP1, PTEN, RAD21, RAD51, RAG2, RARA, RB1, RBBP4, RBBP5, RBFOX2, RBL2, RBM22, RBM25, RBM39, RBPJ, RCOR1, RCOR2, RELA, RELB, RERE, REST, RFX1, RFX5, RFXANK, RING1, RNF2, RORC, RUNX1, RUNX2, RUNX3, RXRA, RXRB, SAP130, SETDB1, SFPQ, SIN3A, SIN3B, SIRT6, SIX2, SKI, SMAD1, SMAD2, SMAD3, SMAD4, SMARCA2, SMARCA4, SMARCB1, SMARCC1, SMARCE1, SMC1A, SMC3, SNAI2, SOX13, SOX2, SOX4, SP1, SP2, SP4, SP5, SPI1, SRC, SREBF2, SRF, SRSF1, SRSF3, SRSF4, SRSF7, SRSF9, SS18, SSRP1, STAT1, STAT3, STAT5A, STAT5B, SUPT16H, SUPT5H, SUZ12, TAF1, TAF15, TAL1, TARDBP, TBL1XR1, TBP, TBX21, TCF12, TCF21, TCF4, TCF7L1, TEAD3, TEAD4, TFAP2A, TFAP2C, TFAP4, TFE3, TGIF2, THAP11, THRB, TLE3, TP53, TP53BP1, TP63, TRIM22, TRIM24, TRIM28, TRPS1, TSC22D4, TWIST1, U2AF1, UBTF, UPF1, USF1, USF2, VDR, VEZF1, XRCC5, YAP1, YY1, ZBTB17, ZBTB21, ZBTB25, ZBTB26, ZBTB48, ZBTB7A, ZFP64, ZGPAT, ZHX2, ZIC2, ZIC5, ZKSCAN8, ZMYND8, ZNF143, ZNF148, ZNF3, ZNF316, ZNF341, ZNF35, ZNF350, ZNF384, ZNF395, ZNF398, ZNF449, ZNF467, ZNF48, ZNF511, ZNF580, ZNF614, ZNF639, ZNF644, ZNF652, ZNF664, ZNF792, ZSCAN5A, ZSCAN9

Column: CAS-116-1758-s006.xlsx-ChIP-Atlas-Unnamed_1
Genes (369): AHDC1, AHR, AKAP8, AR, ARHGAP35, ARID2, ARID4A, ARID5B, ARNT, ASCL1, ASCL2, ASPSCR1, ATAD3A, ATF1, ATF2, ATF3, ATF4, ATF7, BAHCC1, BANF1, BCL3, BCL6, BCOR, BCORL1, BMI1, BRD2, BRD4, BRD9, CDK9, CDKN1B, CDYL2, CEBPA, CEBPB, CEBPD, CEBPG, CHD1, CHD6, CHD8, CIC, CNOT3, CREB1, CREBBP, CREM, CRTC2, CTBP2, CTCF, DDIT3, DICER1, DR1, DRAP1, DZIP1, E2F1, E2F5, E2F6, E2F7, EEA1, EGR1, EP300, ERG, ESR1, ETS1, ETV5, ETV6, EZH2, FLI1, FOSL2, FOXA1, FOXA2, FOXC1, FOXL2, FOXO1, FOXP4, FUBP3, GABPA, GABPB1, GATA1, GATAD1, GLIS1, GLIS2, GTF2F1, HBP1, HDAC1, HDAC2, HES4, HIF1A, HIVEP1, HLF, HMGB1, HMGXB3, HMGXB4, HNRNPC, HNRNPH1, HNRNPLL, HOXA3, HOXA5, HOXB13, HOXD1, IKZF1, IKZF2, IKZF4, INSR, INTS13, IRF3, IRF4, ISL2, JRK, JUN, JUNB, JUND, KAT6A, KAT6B, KDM1A, KDM2A, KDM2B, KDM4A, KDM5B, KLF12, KLF3, KLF4, KLF5, KLF8, KMT2A, KMT2B, KMT2C, L3MBTL2, LBX2, LCOR, LCORL, LIN54, LMNA, MAU2, MAX, MAZ, MEAF6, MED1, MED12, MED13, MESP1, MITF, MNX1, MXD3, MYBL2, MYC, MYCN, MYF5, MYOCD, MYOD1, NABP2, NAIF1, NANOG, NELFCD, NELFE, NFAT5, NFE2L2, NFIA, NFIL3, NFKBIZ, NFYC, NIPBL, NR0B2, NR3C1, NRF1, NRL, OGT, PATZ1, PBX3, PBXIP1, PCBP1, PDS5A, PGR, PHF2, PHF8, PITX1, PKNOX1, POGZ, POLR2C, PPARG, PRDM10, PROSER1, QSER1, RAD21, RAG2, RBBP5, RBFOX2, RBL1, RBM17, RBM22, RBM25, RELA, REST, RFXAP, RNF2, RREB1, RUNX1, RUNX2, RUVBL2, RXRA, RXRB, SAP130, SAP30, SIN3A, SIX4, SMAD2, SMAD3, SMAD4, SMAD9, SMARCA4, SMARCC1, SMC1A, SMC3, SNAI1, SNAI2, SOX13, SOX2, SOX5, SP1, SP110, SP2, SP3, SP5, SPEN, SPI1, SRSF4, SS18, STAG1, STAG2, STAT1, STAT2, STAT3, SUPT5H, SUZ12, TAF1, TBP, TCF12, TCF21, TCF25, TET2, TFAP2A, TFAP2B, TFAP2C, TFAP4, TFDP2, TGIF2, THAP8, THAP9, TIGD3, TIGD6, TOX4, TP53, TP53BP1, TRAFD1, TRIM25, TWIST1, VCP, VEZF1, WAS, WDR77, YAP1, YY1, ZBED5, ZBTB10, ZBTB14, ZBTB20, ZBTB21, ZBTB25, ZBTB26, ZBTB37, ZBTB38, ZBTB42, ZBTB48, ZBTB7A, ZFHX2, ZFP2, ZFP82, ZFP91, ZFY, ZGPAT, ZHX2, ZIK1, ZMAT3, ZMYM3, ZNF12, ZNF124, ZNF138, ZNF142, ZNF2, ZNF205, ZNF219, ZNF221, ZNF224, ZNF225, ZNF230, ZNF232, ZNF234, ZNF25, ZNF251, ZNF256, ZNF276, ZNF280B, ZNF280D, ZNF281, ZNF296, ZNF317, ZNF329, ZNF333, ZNF334, ZNF335, ZNF343, ZNF350, ZNF362, ZNF367, ZNF430, ZNF431, ZNF441, ZNF446, ZNF451, ZNF48, ZNF484, ZNF485, ZNF501, ZNF503, ZNF511, ZNF526, ZNF543, ZNF547, ZNF548, ZNF550, ZNF552, ZNF556, ZNF572, ZNF574, ZNF576, ZNF580, ZNF598, ZNF605, ZNF607, ZNF609, ZNF614, ZNF615, ZNF616, ZNF619, ZNF629, ZNF646, ZNF664, ZNF674, ZNF678, ZNF691, ZNF697, ZNF703, ZNF709, ZNF71, ZNF710, ZNF737, ZNF770, ZNF772, ZNF773, ZNF776, ZNF782, ZNF784, ZNF792, ZNF839, ZNF865, ZNF883, ZNF891, ZSCAN30, ZSCAN31, ZSCAN4, ZSCAN9, ZXDC

Column: CAS-116-1758-s006.xlsx-Cor_TCGA-Unnamed_1
Genes (265): AEBP2, AR, ARID1B, ARID4B, ARID5B, ARNT2, ASXL2, ATF2, ATF7, ATF7IP, ATM, ATRX, BACH1, BACH2, BARX1, BATF3, BCL6, BCL6B, BHLHE22, BHLHE40, BNC2, BRD3, BRD4, CBX1, CBX6, CEBPB, CREB1, CREB5, CREM, CRY1, DDX5, DLX5, DMRT3, DNMT3A, DPF2, DPPA3, EBF1, EBF3, EGR2, EGR3, EIF2AK2, ELF2, ELK3, ELL, ERG, ESR1, ESX1, ETS1, ETV1, ETV5, FGFR1, FLI1, FOXC1, FOXC2, FOXF1, FOXJ2, FOXP3, FOXS1, GABPB1, GATA3, GLI1, GLI2, GLI3, GLIS1, GLIS2, GLIS3, GREB1, HAND2, HES5, HEY1, HEY2, HEYL, HHEX, HIC1, HIF1A, HMG20A, HOXC10, HOXC5, HOXC6, HOXC8, HOXC9, HOXD11, HOXD8, HOXD9, ICE1, ID1, ID4, IFI16, ILK, ISL2, JAZF1, KDM2A, KDM3A, KLF12, KLF14, KLF17, KLF2, KLF7, KLF8, KLF9, KMT2A, LDB1, LEF1, LHX6, LMO2, LMO3, LRRFIP1, LYL1, MAF, MAFB, MED1, MEF2A, MEF2C, MEIS1, MEIS2, MEIS3, MEOX1, MEOX2, MITF, MSANTD3, MSC, MYH11, NAB2, NFATC1, NFATC4, NFE2, NFIC, NFIL3, NFKB2, NFYB, NKX3-1, NOTCH3, NR2F1, NR2F2, NR3C1, NR4A3, PBX2, PBX3, PER1, PGBD5, PGR, PHC1, PHF21A, PKNOX2, PML, POU2F2, POU6F1, PRDM1, PRDM6, PRRX2, PSIP1, RARB, RBFOX2, RBPJ, REST, RFX5, RFX7, RORA, RORB, RUNX1, RUNX1T1, RUNX2, RUNX3, SALL2, SALL4, SETBP1, SHOX2, SIN3A, SIX1, SIX4, SIX5, SKI, SMAD5, SMARCA1, SMARCE1, SNAI1, SNAI2, SNAPC1, SOX11, SOX17, SOX18, SOX4, SOX5, SP100, SPI1, SRF, SRY, STAT1, STAT2, STAT5A, STAT5B, SUPT6H, SVIL, SYNCRIP, TAF3, TAL1, TBX1, TBX15, TBX18, TBX2, TCF4, TCF7L1, TEAD1, TEAD2, TET1, TFE3, TFEC, THAP1, TP53BP1, TRERF1, TRIM22, TRPS1, TWIST1, TWIST2, VEZF1, WWTR1, XRCC5, YAP1, YBX3, ZBED2, ZEB1, ZEB2, ZFHX3, ZFP1, ZFP36L1, ZFP82, ZHX2, ZKSCAN5, ZKSCAN8, ZNF134, ZNF135, ZNF143, ZNF146, ZNF2, ZNF25, ZNF280D, ZNF281, ZNF300, ZNF331, ZNF354C, ZNF362, ZNF366, ZNF382, ZNF418, ZNF423, ZNF436, ZNF449, ZNF454, ZNF467, ZNF510, ZNF512, ZNF512B, ZNF528, ZNF532, ZNF547, ZNF610, ZNF626, ZNF660, ZNF667, ZNF677, ZNF697, ZNF843, ZSCAN18, ZSCAN2, ZSCAN26

Column: CAS-116-1758-s006.xlsx-Cor_GTEx-Unnamed_1
Genes (1108): AATF, ABL1, ADNP, AEBP2, AFF1, AFF4, AGO1, AGO2, AHR, ALKBH3, APC, APOBEC3B, AR, ARHGAP35, ARID1A, ARID1B, ARID2, ARID3B, ARID4B, ARID5B, ARNT, ARNT2, ASCL2, ASF1A, ASH1L, ASH2L, ASXL1, ASXL2, ATF2, ATF3, ATF4, ATF6, ATF7, ATF7IP, ATM, ATOH1, ATOH7, ATOH8, ATR, ATRX, ATXN7L3, BACH1, BACH2, BANP, BAP1, BARX2, BATF3, BCL11A, BCL11B, BCL6, BCL6B, BCLAF1, BCOR, BDP1, BHLHA15, BHLHE22, BHLHE40, BMAL1, BMI1, BNC2, BPTF, BRCA2, BRD1, BRD2, BRD3, BRD4, BRD7, BRD9, BRF1, BRF2, BRPF1, BRPF3, BTAF1, CAMTA2, CARM1, CASP8AP2, CASZ1, CBFB, CBX1, CBX2, CBX3, CBX5, CBX6, CBX7, CC2D1A, CCND2, CDAN1, CDC16, CDC5L, CDC73, CDK12, CDK2, CDK8, CDK9, CDKN1B, CDX1, CDX2, CEBPA, CEBPB, CEBPD, CEBPG, CEBPZ, CENPA, CHAF1A, CHAMP1, CHCHD3, CHD2, CHD3, CHD4, CHD7, CHD8, CIC, CITED2, CIZ1, CLOCK, CNBP, CNOT3, COBLL1, COPS2, CPSF3, CREB1, CREB3, CREB3L1, CREB3L2, CREB3L4, CREB5, CREBBP, CREM, CRTC1, CRTC2, CRY1, CTBP1, CTCF, CUL4A, CUX1, CUX2, DACH1, DAXX, DBP, DCP1A, DDIT3, DDX20, DDX5, DEAF1, DEK, DICER1, DIDO1, DLX1, DLX2, DLX5, DLX6, DMC1, DMRT1, DMRTA1, DNMT3A, DOT1L, DPF1, DPF2, DR1, DRAP1, DTL, DUX4, DYRK1A, E2F1, E2F2, E2F3, E2F6, E2F7, E2F8, EBF1, EBF3, EGFR, EGR1, EGR2, EGR3, EHF, EHMT2, EIF2AK2, ELF2, ELF3, ELF4, ELK1, ELK3, EMSY, EMX1, EN2, EOMES, EP300, EP400, ERBB2, ERCC2, ERCC3, ERCC8, ERF, ERG, ESR1, ESR2, ESRRA, ESRRB, ESRRG, ETV1, ETV2, ETV3, ETV5, ETV6, ETV7, EWSR1, EZH1, EZH2, FANCD2, FEV, FEZF1, FGFR1, FHL2, FOSL1, FOXA1, FOXA2, FOXA3, FOXC1, FOXC2, FOXD2, FOXD3, FOXF1, FOXF2, FOXH1, FOXI1, FOXJ2, FOXK1, FOXK2, FOXL1, FOXM1, FOXN3, FOXO1, FOXO3, FOXO4, FOXO6, FOXP1, FOXP2, FOXP3, FOXP4, FOXQ1, FUBP1, FUBP3, FUS, FXR1, FXR2, GABPA, GABPB1, GABPB2, GATA3, GATA5, GATA6, GATAD1, GATAD2B, GFI1, GFI1B, GLI2, GLI3, GLIS2, GLIS3, GLYR1, GMEB1, GMEB2, GREB1, GRHL1, GRHL2, GTF2A2, GTF2E2, GTF2F1, GTF2I, GTF3A, GTF3C1, GTF3C5, GZF1, HAND1, HAND2, HBP1, HCFC1, HDAC1, HDAC2, HDAC3, HDAC4, HDAC5, HDAC6, HDAC8, HDAC9, HES1, HES2, HES4, HES5, HEXIM1, HEY1, HEY2, HEYL, HHEX, HIC1, HIF3A, HIVEP1, HJURP, HLF, HLTF, HMBOX1, HMG20B, HMGA1, HMGA2, HMGB1, HMGN3, HMGXB4, HNF1A, HNF1B, HNF4A, HNF4G, HNRNPC, HNRNPK, HNRNPL, HNRNPLL, HNRNPUL1, HOXA1, HOXA10, HOXA11, HOXA3, HOXA4, HOXA5, HOXA6, HOXA7, HOXB1, HOXB13, HOXB4, HOXB5, HOXB6, HOXB7, HOXB8, HOXB9, HOXC6, HOXD1, HOXD10, HOXD11, HOXD12, HOXD13, HOXD8, HOXD9, HSF1, HSF2, HTATIP2, ICE1, ICE2, ID1, ID2, ID4, IFI16, IKZF1, IKZF3, IKZF5, ILF3, ILK, ING4, INO80, INSM1, INTS12, INTS13, INTS3, IRF4, IRF5, IRF6, IRF7, IRF8, IRF9, ISL2, JAZF1, JDP2, JMJD1C, JMJD6, KAT2A, KAT2B, KAT5, KAT6A, KAT7, KAT8, KDM1A, KDM2A, KDM2B, KDM3A, KDM3B, KDM4A, KDM4B, KDM4C, KDM5A, KDM6B, KHSRP, KLF10, KLF11, KLF12, KLF13, KLF14, KLF15, KLF16, KLF17, KLF2, KLF3, KLF4, KLF5, KLF7, KLF8, KLF9, KMT2A, KMT2B, KMT2C, L3MBTL2, LARP7, LCOR, LDB1, LEF1, LEO1, LHX4, LHX6, LMNA, LMNB1, LMNB2, LMO2, LMO3, LMTK3, LMX1B, LRRFIP1, LYL1, MAF1, MAFF, MAFG, MAFK, MAML1, MAP1LC3B, MAP2K1, MAPK1, MAPK14, MAX, MBD1, MBD3, MCM2, MECOM, MECP2, MED1, MED12, MED25, MED26, MEF2A, MEF2C, MEF2D, MEIS1, MEIS2, MEIS3, MEOX1, MEOX2, METTL14, METTL3, MGA, MIER2, MIER3, MITF, MIXL1, MLLT1, MLLT10, MLX, MLXIP, MLXIPL, MNT, MNX1, MORC2, MPHOSPH8, MSANTD3, MSX1, MSX2, MTA1, MTA3, MTOR, MXD1, MXD4, MXI1, MYB, MYBL1, MYBL2, MYH11, MYNN, MYOCD, MYRF, NAB2, NBN, NCAPH2, NCOA1, NCOA3, NCOA6, NCOR2, NELFCD, NELFE, NEUROD1, NEUROG2, NEUROG3, NFAT5, NFATC1, NFATC3, NFATC4, NFE2L1, NFE2L2, NFE2L3, NFIA, NFIB, NFIC, NFIL3, NFIX, NFKB2, NFRKB, NFYA, NFYB, NFYC, NIPBL, NKRF, NKX2-2, NKX2-3, NKX3-1, NONO, NOTCH1, NOTCH3, NPAS2, NPAT, NPM1, NR0B1, NR0B2, NR1D1, NR1D2, NR1H2, NR1H3, NR1H4, NR1I2, NR1I3, NR2C1, NR2C2, NR2F1, NR2F2, NR2F6, NR3C1, NR3C2, NR4A1, NR4A2, NR4A3, NR5A2, NR6A1, NRF1, NUFIP1, NUP153, NUP214, NUP98, NXF1, ONECUT2, ORC1, OSR1, OVOL1, OVOL2, PADI2, PAF1, PALB2, PARK7, PARP1, PATZ1, PAWR, PAX2, PAX4, PAX5, PAX6, PAX8, PAX9, PBRM1, PBX1, PBX2, PBX3, PBX4, PBXIP1, PCBP1, PCBP2, PCF11, PCGF5, PCGF6, PDX1, PER1, PGBD5, PGR, PHC1, PHF10, PHF2, PHF20, PHF21A, PHF5A, PHF8, PHOX2A, PHOX2B, PIAS4, PITX1, PITX2, PKNOX1, PKNOX2, PLAGL2, PML, POLR3A, POLR3G, POU2AF1, POU2F1, POU2F2, POU2F3, POU3F1, POU3F3, POU3F4, POU4F1, POU5F1, POU5F1B, POU6F1, PPARA, PPARG, PPARGC1A, PRDM1, PRDM11, PRDM2, PRDM5, PRDM6, PRKDC, PRMT1, PRPF4, PSIP1, PSMB5, PTBP1, PTEN, PTTG1, PYGO2, RAD21, RAD51, RAG1, RARA, RARB, RARG, RB1, RBAK, RBBP7, RBFOX2, RBL1, RBL2, RBM14, RBM25, RBM34, RBM39, RBMX, RBPJ, RCOR3, RELA, REPIN1, RERE, REST, RFX2, RFX3, RFX5, RFX7, RFXAP, RING1, RLF, RNF2, RORA, RORB, RORC, RPA1, RPA2, RREB1, RUNX1T1, RUNX3, RUVBL1, RXRB, RXRG, RYBP, SAFB, SAFB2, SALL1, SALL2, SAP30, SATB1, SATB2, SCML2, SCRT1, SETBP1, SETD1A, SETDB1, SETX, SF1, SFPQ, SIN3A, SIN3B, SIPA1, SIRT1, SIRT6, SIX2, SIX4, SIX5, SKI, SMAD2, SMAD4, SMAD5, SMARCA1, SMARCA2, SMARCA5, SMARCC1, SMARCC2, SMARCE1, SMC1A, SMC3, SMCHD1, SMN1, SNAI1, SNAI3, SNAPC1, SNAPC2, SNAPC4, SNAPC5, SNIP1, SNRNP70, SNW1, SOHLH2, SON, SOX10, SOX11, SOX12, SOX13, SOX14, SOX15, SOX17, SOX18, SOX2, SOX21, SOX3, SOX4, SOX5, SOX8, SOX9, SP100, SP140, SP3, SP4, SP5, SP9, SPDEF, SPEN, SPIB, SREBF2, SRF, SRPK1, SRPK2, SRSF1, SRSF3, SRSF4, SRSF7, SRSF9, SRY, SS18, SSB, SSRP1, STAG1, STAG2, STAT1, STAT2, STAT3, STAT4, STAT5A, STAT5B, SUMO1, SUMO2, SUPT16H, SUPT20H, SUPT5H, SUPT6H, SUZ12, SVIL, SYNCRIP, TAF1, TAF15, TAF3, TAF7, TAF9B, TAL1, TARDBP, TBL1X, TBL1XR1, TBP, TBX1, TBX15, TBX18, TBX19, TBX21, TCF12, TCF21, TCF4, TCF7L1, TCF7L2, TCFL5, TDRD3, TEAD1, TEAD2, TEAD3, TEAD4, TEF, TERF1, TERF2, TET1, TET3, TFAP2A, TFAP2B, TFAP2C, TFAP2E, TFCP2, TFCP2L1, TFDP2, TFE3, TFEB, TGIF2, TGIF2LX, THAP1, THAP11, THRA, THRAP3, THRB, TLE3, TLX1, TOP2A, TOP2B, TOX, TOX4, TP53, TP53BP1, TP63, TP73, TRERF1, TRIB3, TRIM22, TRIM25, TRIM28, TRIP13, TRPS1, TRRAP, TSC22D4, TSHZ1, TTF2, TUBG1, TWIST1, TWIST2, U2AF1, UBE2I, UBP1, UBTF, UPF1, USF2, USP22, VDR, VENTX, VEZF1, VSX1, WDR5, WIZ, WRN, WT1, WWTR1, XBP1, XRCC5, XRCC6, XRN2, YAP1, YBX1, YBX3, YY1, YY2, ZBED4, ZBED5, ZBTB1, ZBTB11, ZBTB12, ZBTB16, ZBTB17, ZBTB2, ZBTB20, ZBTB21, ZBTB25, ZBTB26, ZBTB32, ZBTB40, ZBTB42, ZBTB44, ZBTB49, ZBTB7B, ZBTB7C, ZBTB8A, ZC3H11A, ZEB1, ZEB2, ZFAT, ZFHX2, ZFHX3, ZFP1, ZFP14, ZFP28, ZFP3, ZFP36, ZFP36L1, ZFP37, ZFP82, ZFP91, ZFX, ZGPAT, ZHX1, ZHX2, ZKSCAN1, ZKSCAN3, ZKSCAN5, ZKSCAN8, ZMIZ1, ZMYM2, ZMYM3, ZMYND11, ZNF10, ZNF101, ZNF112, ZNF12, ZNF133, ZNF134, ZNF135, ZNF136, ZNF140, ZNF143, ZNF146, ZNF148, ZNF155, ZNF157, ZNF16, ZNF165, ZNF169, ZNF174, ZNF175, ZNF189, ZNF197, ZNF2, ZNF20, ZNF205, ZNF207, ZNF211, ZNF214, ZNF217, ZNF22, ZNF221, ZNF223, ZNF23, ZNF236, ZNF239, ZNF24, ZNF248, ZNF25, ZNF250, ZNF26, ZNF260, ZNF263, ZNF264, ZNF266, ZNF274, ZNF280C, ZNF280D, ZNF281, ZNF282, ZNF292, ZNF30, ZNF300, ZNF302, ZNF316, ZNF317, ZNF318, ZNF322, ZNF324, ZNF329, ZNF331, ZNF335, ZNF34, ZNF343, ZNF35, ZNF350, ZNF354A, ZNF354B, ZNF354C, ZNF362, ZNF366, ZNF37A, ZNF382, ZNF383, ZNF384, ZNF391, ZNF394, ZNF395, ZNF398, ZNF404, ZNF407, ZNF410, ZNF416, ZNF417, ZNF418, ZNF419, ZNF423, ZNF426, ZNF433, ZNF436, ZNF444, ZNF445, ZNF449, ZNF454, ZNF460, ZNF467, ZNF473, ZNF48, ZNF488, ZNF491, ZNF493, ZNF501, ZNF502, ZNF507, ZNF510, ZNF511, ZNF512, ZNF512B, ZNF514, ZNF518A, ZNF528, ZNF529, ZNF530, ZNF532, ZNF544, ZNF547, ZNF548, ZNF549, ZNF555, ZNF558, ZNF561, ZNF563, ZNF574, ZNF577, ZNF579, ZNF580, ZNF581, ZNF582, ZNF584, ZNF585B, ZNF589, ZNF592, ZNF595, ZNF596, ZNF597, ZNF600, ZNF610, ZNF614, ZNF621, ZNF623, ZNF626, ZNF629, ZNF639, ZNF644, ZNF652, ZNF654, ZNF658, ZNF660, ZNF662, ZNF667, ZNF670, ZNF675, ZNF677, ZNF680, ZNF687, ZNF692, ZNF697, ZNF7, ZNF704, ZNF711, ZNF740, ZNF746, ZNF747, ZNF75A, ZNF76, ZNF766, ZNF770, ZNF774, ZNF776, ZNF777, ZNF778, ZNF784, ZNF791, ZNF8, ZNF816, ZNF83, ZNF830, ZNF84, ZNF843, ZNF92, ZNF93, ZSCAN16, ZSCAN18, ZSCAN2, ZSCAN21, ZSCAN22, ZSCAN23, ZSCAN26, ZSCAN30, ZSCAN31, ZSCAN9, ZXDB, ZZZ3
